Paper: PMC9816671
Gene lists read by software from the paper's tables and supplementary files (Rummagene). Names were converted to human gene symbols, whatever the organism studied; row order is not kept.

Column: mmc1.xlsx-B-The_TFs_of_METTL5-Transcription_factors
Caption: Multimedia component 1
Genes (19): RNF2, CDK9, POLR2A, PHF8, NCOR1, ETS1, ZNF263, JMJD6, BMI1, SPI1, CTCF, BRD2, AR, MYC, TRIM28, OGT, EP300, TBL1X, ELK4
